Paper: PMC5828192
Source: Rummagene, which extracts columns of genes from supplementary tables. Genes are given as human symbols even where the study used another organism, and not in the table's order.

Column: oncotarget-09-10818-s002.docx-0-ABL1
Caption: genetic analysis to investigate genetic alterations in the tumor using a cancer panel (OncoDEEP®, **Supplementary Table 1**)
Genes (51): TCF12, RUNX1T1, RAD50, KMT2C, PMS1, CDC73, TNK2, ERCC3, UBR5, IL2, ASXL1, DAXX, DPYD, XPA, SETD2, NF1, CDK4, NCOA2, HCAR1, BCL2L2, FLCN, NUMA1, EXT1, RHOH, BLM, ITGA9, MYCL, EPHB1, AXL, MLH1, ZNF521, CARD11, IDH1, MAML2, LRP1B, CHEK2, CRTC1, PAX7, PRKDC, NOTCH1, GATA3, STK36, AKT2, MARK4, TGFBR2, KAT6B, SMO, PIK3R1, PER1, FOXO3, FANCG

Column: oncotarget-09-10818-s002.docx-0-ABL2
Caption: genetic analysis to investigate genetic alterations in the tumor using a cancer panel (OncoDEEP®, **Supplementary Table 1**)
Genes (50): IL21R, ATF1, ADGRB3, PGAP3, DCC, MLLT10, TGM7, UGT1A1, BLNK, IDH2, MTOR, PIK3R2, FLI1, SMUG1, HIF1A, MAP2K1, EPHB4, SAMD9, CDK6, KMT2D, LTF, FAS, NF2, SF3B1, PMS2, NUP214, KDM5C, ERCC4, TOP1, MYCN, PSIP1, FOXP1, MBD1, CSF1R, TCF3, CIC, NOTCH2, PAX8, ITGB2, SUFU, CDH1, BCL3, AKT3, DST, KNL1, GDNF, RAF1, EXT2, RNASEL, XPC

Column: oncotarget-09-10818-s002.docx-0-ACVR2A
Caption: genetic analysis to investigate genetic alterations in the tumor using a cancer panel (OncoDEEP®, **Supplementary Table 1**)
Genes (50): KRAS, PBRM1, XPO1, EGFR, IGF1R, CBL, MMP2, ITGB3, KDM6A, CDK8, NUP98, EZH2, PHOX2B, ALK, SGK1, THBS1, IL6ST, USP9X, BCL6, LTK, TCF7L1, FLT1, MTR, MAP2K2, BMPR1A, EPHB6, CSMD3, MYD88, NFE2L2, CDH11, BAP1, SOCS1, POT1, NOTCH4, MCL1, SYK, SBDS, ATM, DDB2, HLF, GNA11, CKS1B, RALGDS, ERCC5, PTCH1, FOXP4, RNF2, TP53, FBXW7, PIM1

Column: oncotarget-09-10818-s002.docx-0-ADAMTS20
Caption: genetic analysis to investigate genetic alterations in the tumor using a cancer panel (OncoDEEP®, **Supplementary Table 1**)
Genes (50): ATR, SDHA, RARA, RNF213, IGF2, PKHD1, FLT3, NFKB1, MN1, MDM2, PBX1, GNAQ, VHL, FGFR1, ERBB2, MTRR, IL7R, SH2D1A, TPR, SYNE1, AMER1, MAP2K4, NPM1, PAK3, TCF7L2, TIMP3, BRAF, BCL9, CDH2, ERG, MYH11, APC, POU5F1, HNF1A, LAMP1, COL1A1, TRRAP, EML4, PTEN, PIK3C2B, CCND1, CDKN2A, BCL10, MAF, DDIT3, CTNNA1, FZR1, KDR, JAK1, SOX11

Column: oncotarget-09-10818-s002.docx-0-AFF1
Caption: genetic analysis to investigate genetic alterations in the tumor using a cancer panel (OncoDEEP®, **Supplementary Table 1**)
Genes (50): ATRX, MUC1, BCL11A, PPARG, TSC1, CDKN2B, CRBN, PTGS2, G6PD, PALB2, SOX2, IGF2R, AR, BCR, RB1, ERBB3, MAFB, HOOK3, CMPK1, KEAP1, BRD3, TRIM24, MAP3K7, JAK2, MYH9, FANCA, FLT4, DDR2, NFKB2, CCND2, ING4, PLAG1, NRAS, WAS, TCL1A, PIK3CA, LCK, MPL, TLR4, FGFR2, PDE4DIP, SMAD2, CTNNB1, GNAS, ROS1, ESR1, SDHB, MDM4, EP300, TAF1

Column: oncotarget-09-10818-s002.docx-0-AFF3
Caption: genetic analysis to investigate genetic alterations in the tumor using a cancer panel (OncoDEEP®, **Supplementary Table 1**)
Genes (49): CYLD, NIN, CREB1, HSP90AA1, TLX1, MAGEA1, BCL11B, IRF4, CDH20, FANCC, JAK3, FGFR3, CCNE1, AURKA, MAPK1, DEK, SDHC, BRIP1, PIK3CB, MEN1, SRC, PARP1, LIFR, NBN, FN1, NSD2, TAF1L, ADGRA2, IKBKB, RECQL4, RPS6KA2, PDGFB, ERBB4, MUTYH, BIRC2, KIT, ETS1, ARID1A, EP400, SMAD4, PLCG1, TET1, NSD1, MRE11, TRIM33, PPP2R1A, CDKN2C, PTPN11, TSC2

Column: oncotarget-09-10818-s002.docx-0-AKAP9
Caption: genetic analysis to investigate genetic alterations in the tumor using a cancer panel (OncoDEEP®, **Supplementary Table 1**)
Genes (50): MYB, TNFAIP3, HSP90AB1, CREBBP, HRAS, IRS2, SMARCA4, KLF6, RRM1, CDH5, BCL2, PLEKHG5, MAGI1, GRM8, BIRC3, IKBKE, DICER1, FANCD2, FGFR4, PRDM1, AURKB, BTK, NKX2-1, JUN, XRCC2, PIK3CD, MAPK8, FOXL2, ADGRL3, PTPRD, TAL1, MET, SSX1, SDHD, PDGFRA, CYP2C19, MSH2, TRIP11, ERCC1, CD79A, NCOA1, EPHA3, WRN, CEBPA, ETV1, NTRK1, TET2, ARID2, REL, PAX3

Column: oncotarget-09-10818-s002.docx-0-AKT1
Caption: genetic analysis to investigate genetic alterations in the tumor using a cancer panel (OncoDEEP®, **Supplementary Table 1**)
Genes (50): BUB1B, LPP, CHEK1, MITF, ZNF384, TNFRSF14, ERCC2, CD79B, ARNT, WT1, GATA2, PDGFRB, TBX22, NCOA4, ITGA10, DNMT3A, PTPRT, PML, NLRP1, BIRC5, FH, MSH6, PRKAR1A, CYP2D6, TSHR, SEPTIN9, BCL2L1, NTRK3, FOXO1, MYC, IKZF1, GUCY1A2, RET, MARK1, SMARCB1, CRKL, TFE3, KMT2A, MALT1, STK11, RUNX1, CILK1, CDK12, ETV4, KAT6A, PAX5, EPHA7, FANCF, PIK3CG, AURKC
